Source: Rummagene, which extracts columns of genes from supplementary tables. Genes are given as human symbols even where the study used another organism, and not in the table's order.

Genes (6): C12orf57, C5, C6, C7, C9, SUPT20H
Column: CHEM-31-e202500080-s001.pdf-3-Carbon

Genes (5): C5, C6, C7, C9, SUPT20H
Column: CHEM-31-e202500080-s001.pdf-3-Carbon_2

Paper: PMC12063043
